Paper: PMC10526777
Gene lists read by software from the paper's tables and supplementary files (Rummagene). Names were converted to human gene symbols, whatever the organism studied; row order is not kept.

Column: biomimetics-08-00402.nxml--Algorithm
Caption: training and testing process were compared for the solution of the MPPT problem in **Table 6**  General success scores according to the best results of related metaheuristic algorithmsFASHOGOATSATSODACSOCSSSAABCKHAPSOBOA
Genes (7): ABCB6, CS, PIPOX, PRDX2, SPRN, TRIM47, TWIST1
